Paper: PMC3804545
Source: Rummagene, which extracts columns of genes from supplementary tables. Genes are given as human symbols even where the study used another organism, and not in the table's order.

Column: pone.0077951.s001.docx-1-Transcript
Caption: than 1.5 after LVAD placement at 7 days and 6 months are shown in **Tables S3**  Tables S1-S8. (DOCX)  Click here for additional data file
Genes (20): AHSP PDIA3 CA1 PRF1 BNIP3L TMSB4X SCAMP2 HLA-DRA TXNIP BAG6 ABCG2 CD4 SP1 TLR4 IL16 KLF2 MUTYH NOSIP GAB1 RAP1B
